Source: Rummagene, which extracts columns of genes from supplementary tables. Genes are given as human symbols even where the study used another organism, and not in the table's order.

Genes (5): TPST1, TNFSF15, TNFRSF4, PLA2G4C, IL6
Column: ojaa033.nxml--Gene
Caption: This difference was 1.94-fold for the untreated group and 3.34-fold for the treated group (**Table 2**)  Common Genes Between the 2-Week Untreated and Treated GroupsIL6PLA2G4CTNFRSF4TNFSF15TPST1

Paper: PMC7671262
